Paper: PMC4531812 (part 1 of 2)
Source: Rummagene, which extracts columns of genes from supplementary tables. Genes are given as human symbols even where the study used another organism, and not in the table's order.

Column: 13058_2015_618_MOESM9_ESM.xlsx-IPA_METABRIC-Upstream_Regulator
Genes (275): ACTL6A, AHR, AKT1, AKT2, ANXA2, APP, AR, ATF2, BAG1, BAG3, BCAS3, BCL11B, BCL2, BCL6, BMP2, BMP4, BRCA1, BRD2, CALCR, CARM1, CCN1, CCN5, CD14, CD24, CD28, CD40LG, CD44, CDKN1A, CDKN2C, CEBPA, CEBPB, CHD4, CHI3L1, CHTOP, CIP2A, CLDN2, COL18A1, CREM, CRP, CRTC2, CSF2, CSF3, CTNNB1, CTR9, CXCR4, DCLK1, DDX17, DEK, DRAP1, DSP, EBF1, EGF, EGFR, EGR1, EHF, EHMT2, EIF2AK2, EIF4E, ELAVL1, ELF4, ELF5, EP300, EPAS1, EPO, ERBB2, ERBB4, ERG, ERN1, ESR1, ESR2, EZH2, F2, F7, FANCC, FAS, FAT1, FBN1, FGF21, FLT3, FN1, FOS, FOXA1, FOXL2, FOXO1, FOXO3, GABPA, GABPB1, GH1, GLI1, GLIPR2, GPER1, GSK3B, HBEGF, HCAR2, HDAC2, HDAC3, HDAC6, HDAC8, HEXIM1, HGF, HGS, HIF1A, HLX, HMGN1, HNF4A, HNRNPA1, HNRNPA2B1, HNRNPK, HRAS, HSF1, HTRA1, ID1, IDH1, IDH2, IFNG, IGF1R, IGFBP4, IL17A, IL1A, IL1B, IL1RN, IL2, IL21, IL3, IL5, IL6, INHBA, ITCH, ITGA5, ITGB1, JAK2, JUN, KAT2A, KDM5B, KIT, KITLG, KLB, KLF13, KMT2A, KRAS, KRT14, LDB1, LGALS3, LMO2, LMO4, LRP6, LYL1, MAD2L2, MAP3K14, MAP3K3, MAP3K7, MAPK1, MAPK7, MAPK8, MAX, MECP2, MGAT5, MIF, MS4A1, MSX2, MTA1, MTOR, MUC4, MYB, MYC, MYCBP, NANOG, NCOA1, NCOA3, NCOA4, NCOR2, NEDD9, NEUROG1, NFIX, NFKB2, NKX3-1, NOTCH1, NOX4, NR3C1, NRG1, NUPR1, OGA, OTUB1, PAF1, PCDH11Y, PDCD4, PDGFRB, PDLIM2, PGR, PHB2, PIM1, PLAUR, PMEPA1, PNN, POU2F1, PPARG, PRDM5, PRKCA, PRKCE, PRKCI, PTEN, PTGER2, PTGER4, PTGES, PTGS2, PTPN11, RAB1B, RB1, RBM5, RBP4, RTKN, RUNX2, RUVBL2, S100A6, S1PR3, SATB1, SBDS, SELPLG, SERPINF1, SFRP4, SH3KBP1, SIN3A, SIRT1, SLC29A1, SMAD1, SMAD4, SMARCA4, SMARCE1, SMYD2, SNAI2, SOCS1, SOX11, SP1, SPDEF, SPHK2, SRF, STAT3, STRA6, STUB1, SYVN1, TAB1, TAF4, TAL1, TBPL1, TCF12, TERT, TFEB, TGFB1, TGFB2, TGFBR2, THY1, TIMP1, TLR4, TNF, TNFRSF12A, TP53, TP63, TREM1, TRIM41, TWIST2, URI1, USF1, USF2, USP7, VEGFA, WNT3A, XBP1, YAP1, YBX1, ZBED1, ZMIZ2, ZNF217, ZNF282, ZNF423, ZNF652

Column: 13058_2015_618_MOESM11_ESM.xlsx-TCGA_Sparse_KM-TFAP2B
Genes (1073): ABAT, ABCA6, ABCA8, ABCA9, ABCB1, ABCC11, ABCC8, ABI3BP, ABLIM3, ACADL, ACADSB, ACE2, ACKR1, ACSL5, ACSM1, ADAM12, ADGRF1, ADGRG2, ADGRV1, ADH1A, ADH1B, ADH1C, ADIRF, ADM, ADORA2B, ADRA2A, ADRB2, AFF3, AGO2, AGR2, AGR3, AIF1, AK5, AK8, AKAP12, AKR1C1, AKR7A3, ALDH1A1, ALDH1A3, ANGPTL1, ANGPTL7, ANKRD30A, ANKRD35, ANLN, ANXA13, ANXA6, ANXA9, AOAH, AOX1, APBB2, APLF, APOBEC3G, APOD, APOL3, AR, ARHGAP11A, ARHGAP15, ARHGAP20, ARID5B, ARMC3, ARMCX2, ARMH4, ARSG, ARSK, ART3, ART5, ARV1, ASAH1, ASB2, ASB9, ASNS, ASPA, ASPM, ATAD2, ATOSA, ATP6V1C2, ATP8B4, AUNIP, AURKA, AURKB, AXL, B3GNT4, B3GNT8, BANK1, BBOF1, BBOX1, BCAS1, BCAS4, BCL11A, BCL11B, BCL2L10, BCL2L14, BEND5, BHLHE22, BHMT2, BIK, BIRC3, BIRC5, BLM, BMERB1, BMP6, BMP8A, BMX, BNC2, BOC, BOP1, BPIFB1, BRI3BP, BST2, BTG2, BTG3, BTLA, BUB1, BUB1B, C11orf21, C14orf132, C17orf58, C1GALT1, C1QTNF7, C1QTNF9, C1RL, C1S, C1orf116, C1orf94, C3, C6, C7, C8orf34, CA13, CABCOCO1, CACNA2D2, CACNG4, CADPS2, CALCRL, CALHM5, CANT1, CAPN13, CAPS2, CAPSL, CARD6, CASD1, CASP1, CATSPERE, CATSPERQ, CAV2, CAVIN2, CBLN4, CBR3, CCDC125, CCDC170, CCDC178, CCDC191, CCDC40, CCDC8, CCDC80, CCDC88B, CCDC89, CCL11, CCL15, CCL17, CCL20, CCL23, CCN4, CCNA1, CCNB2, CCND1, CCNE1, CCNG2, CCR2, CCR5, CD109, CD1C, CD1E, CD300LF, CD48, CD69, CD74, CD79B, CD83, CD8B, CDC20, CDC25B, CDC25C, CDC42EP3, CDCA3, CDCA5, CDCA7, CDCA8, CDH1, CDH11, CDO1, CDT1, CEACAM20, CENPA, CENPE, CENPI, CENPM, CENPO, CENPW, CEP55, CFAP126, CFAP206, CFAP300, CFAP43, CFAP45, CFAP52, CFAP61, CFH, CFHR3, CFI, CFTR, CGN, CH25H, CHAC2, CHD6, CHI3L1, CHI3L2, CHODL, CHRNA6, CHST3, CHURC1, CIRBP, CISH, CKAP2L, CKMT2, CKS2, CLCN4, CLDN8, CLEC10A, CLEC2B, CLEC4A, CLEC7A, CLEC9A, CLIC2, CLIC5, CLIC6, CLIP4, CLRN3, CLSTN2, CLXN, CLYBL, CMBL, CMTM7, CMYA5, CNGA1, CNKSR3, CNTNAP3, COL14A1, COL16A1, COL1A1, COL1A2, COL4A5, COL4A6, COL6A3, COL6A6, COL9A1, COL9A3, COLEC11, COP1, CPA3, CPVL, CPXM1, CPXM2, CPZ, CRABP1, CRISPLD1, CROT, CRTAM, CRYAB, CSRP2, CST7, CTSG, CTSO, CTSV, CTTNBP2, CX3CR1, CXADR, CXCL1, CXCL12, CXCL14, CXCL2, CXCR6, CYB561, CYB5A, CYB5R2, CYBRD1, CYC1, CYP24A1, CYP26B1, CYP39A1, CYP4B1, CYP4Z1, CYP7B1, CYSLTR1, DACH1, DBX2, DCD, DCDC1, DCN, DCPH1, DDO, DDR2, DEFB1, DEGS1, DEPDC1, DEPDC1B, DEPP1, DGAT2, DIAPH3, DIRAS3, DKK2, DLC1, DMGDH, DNAAF1, DNAAF11, DNAAF4, DNAH5, DNAH7, DNAI3, DNAI4, DNAI7, DNAJC12, DNALI1, DNASE1, DNASE1L3, DNER, DOCK8, DOK1, DOK7, DPT, DRC11, DRC2, DRC3, DSC2, DSC3, DSCC1, DUOXA1, DYNLRB2, DZIP3, E2F1, E2F7, E2F8, EBF1, EBF3, ECM2, ECRG4, EDN2, EDN3, EDNRA, EFCAB6, EFCC1, EFEMP1, EFHB, EFHC2, EGFR, EGR2, EGR3, EHF, ELAC1, ELAPOR1, ELAPOR2, ELF5, ELN, EMP1, EMX2, EN1, ENKUR, ENPP1, ENPP2, ENPP6, EPB41L4A, EPHB1, EPHX2, ERBB4, ESR1, ESRP2, EVA1C, EVL, EXO1, F10, F2RL2, FABP7, FAM107A, FAM110B, FAM133A, FAM161B, FAM20A, FAM241A, FAM81A, FAM81B, FAM89A, FANCA, FANCI, FANK1, FAP, FAS, FASLG, FBP1, FBXO15, FBXO16, FCER1A, FERMT1, FGF2, FGF7, FGFBP1, FGFBP2, FGL2, FKBP4, FLI1, FLRT2, FLRT3, FLT3, FMNL2, FMO2, FMO5, FOXC1, FOXM1, FREM1, FRMD6, FRY, FRZB, FSCN1, FSIP1, FSTL1, FXYD1, FYB2, FZD7, GABRP, GAL, GALNT12, GALNT6, GAPT, GAS2, GAS2L2, GASK1B, GATA6, GDF10, GEM, GFOD1, GFRA1, GGTA1, GHRL, GIMAP1, GIMAP2, GIMAP7, GIMAP8, GINS2, GIPC2, GJB3, GLCCI1, GLI1, GLI2, GLT8D2, GLYATL2, GNG11, GOLM1, GPM6B, GPR18, GPR183, GPR34, GPR65, GPRASP1, GPRASP2, GPRIN2, GPSM2, GRAMD2A, GREB1, GRHL1, GRIK3, GRK4, GRPR, GSDMC, GSTP1, GTSE1, GZMH, GZMK, H2AC14, H2AC15, H2AJ, H2AX, HASPIN, HCLS1, HDX, HELZ, HGH1, HID1, HLA-DOB, HLA-DPB1, HMCN1, HNMT, HORMAD1, HOXB2, HOXD8, HPX, HRK, HSD17B2, HSPA6, HSPB1, HTR2B, HTRA1, HTRA3, ID4, IFI35, IGF1, IGFBP4, IGSF10, IL12A, IL12RB2, IL17RD, IL18, IL18R1, IL1R2, IL20, IL20RA, IL22RA2, IL33, IL34, IL6ST, IMPA2, INHA, INKA1, INPP4B, INSIG1, INTS6L, IQCK, IQGAP2, IQGAP3, IQUB, IRX5, ISM1, ITGBL1, ITIH5, ITM2A, ITPKA, ITPR3, JAM2, JAML, JHY, KANK1, KAT6B, KCNE1, KCNG1, KCNJ16, KCNK5, KCNN4, KDM4B, KDM4D, KHDRBS3, KIAA0040, KIF11, KIF16B, KIF20A, KIF23, KIF2C, KIF4A, KIFC1, KIT, KL, KLHL29, KLK10, KLK8, KLRG1, KLRG2, KMO, KNL1, KRT16, KRT18, KRT222, KRT23, KRT6A, KRT6C, LAD1, LAMA2, LAMB3, LAMP3, LAMP5, LARGE2, LAYN, LCN2, LDHB, LEMD1, LFNG, LGALS2, LGALSL, LILRA4, LIMCH1, LMO4, LOXL1, LOXL4, LPAR6, LRFN2, LRFN4, LRG1, LRGUK, LRIG1, LRP8, LRRC17, LRRK2, LTF, LUM, LY75, LYNX1, LZTFL1, MAB21L1, MAGED2, MAGEL2, MAK, MALT1, MAMDC2, MAMLD1, MAOB, MAP1LC3C, MAP2K6, MAP9, MAPK10, MCM10, MCM4, MDH1B, MED13, MEDAG, MEIS2, MEIS3, MELK, MELTF, MEOX2, MFAP3L, MFAP4, MIA, MICALL1, MID1, MISP, MKI67, MMEL1, MMP12, MMP2, MMP23B, MMP3, MMRN1, MNDA, MNS1, MOB3B, MORN5, MPP7, MPZL2, MS4A2, MS4A6A, MSX2, MXRA8, MYRIP, N4BP3, NABP1, NAMPT, NAP1L2, NAP1L3, NAT1, NBEA, NCAM2, NCAPH, NCOA7, NDC80, NDN, NDRG1, NDRG2, NEIL3, NEK10, NFE2L3, NFIA, NFIB, NFIL3, NFIX, NHERF1, NHSL1, NKAIN1, NKAPL, NLGN1, NLGN4X, NLRP3, NMB, NME3, NME5, NME8, NMI, NOSTRIN, NPM2, NPR3, NR3C2, NREP, NRTN, NT5DC2, NTN4, NTNG1, NTRK2, NUCB2, NUDT18, NUF2, OBP2B, OCA2, ODC1, OGFRL1, OGN, OLFM4, OLFML3, OLIG1, OMD, ORC1, ORC6, OSCP1, OSR1, OTX1, OXGR1, P2RY12, P2RY13, P2RY14, P4HTM, PADI2, PAK5, PCDH18, PCDH7, PCDHB4, PDCD4, PDE1A, PDGFD, PDGFRA, PDK4, PDZD2, PEBP4, PEDS1, PELI1, PEX11A, PFKP, PGR, PHGDH, PHYHD1, PHYHIP, PIERCE1, PIGR, PIH1D2, PIK3C2G, PIMREG, PIP, PKP1, PLA2G4A, PLA2G4C, PLA2R1, PLAC8, PLAC9, PLCE1, PLCL1, PLD4, PLEKHA4, PLIN1, PLPP3, PLS3, PLXNC1, PM20D2, POLQ, POSTN, POTEB, PPIL6, PPP1R14C, PPP1R1A, PPP2R3A, PRC1, PRDM13, PRELID3A, PRELP, PREX1, PRKX, PROM1, PROS1, PRR15, PRSS27, PRTFDC1, PSAT1, PSMD12, PTCHD1, PTGDS, PTGER3, PTGER4, PTGIS, PTH1R, PTPRB, PTPRT, PTPRZ1, PTX3, PUF60, PWWP3B, PYHIN1, QPCT, RAB27B, RACGAP1, RAD54L, RAI2, RALGPS2, RARB, RARRES1, RASSF9, RBKS, RBM11, RBMS3, RBP5, RCAN1, RCSD1, RDH10, RECQL4, REEP1, REEP6, RERG, RGL1, RGS18, RGS2, RGS4, RHBDL2, RHBG, RHOH, RIMS3, RIMS4, RNASE4, RNASE6, RNF144B, RNF175, RNF182, RNF183, RNF217, ROPN1, ROPN1B, ROPN1L, ROS1, RPP25, RSPH1, RSPH4A, RSPO1, RSPO3, RTN4R, RUNDC3B, RUNX1T1, RUNX3, S100B, SAMD15, SAMD3, SAMD9L, SAPCD2, SARAF, SASH3, SCARA5, SCN2B, SCN4B, SCNN1A, SCPEP1, SCRG1, SCUBE2, SDHAF3, SELE, SELL, SELP, SELPLG, SEMA3C, SEMA3E, SERPINA5, SERPINB3, SERPINB4, SERPINB5, SERPINF1, SFRP1, SFRP2, SFRP4, SGK1, SH2D2A, SH3BGR, SH3BGRL, SH3RF2, SHC4, SIDT1, SKA1, SKA3, SLAMF1, SLC16A1, SLC16A4, SLC16A6, SLC18B1, SLC22A5, SLC26A3, SLC26A9, SLC28A3, SLC2A10, SLC39A6, SLC40A1, SLC46A3, SLC4A11, SLC4A8, SLC5A1, SLC60A1, SLC6A14, SLC6A16, SLC7A5, SLC7A8, SLFN12, SLPI, SMC1B, SMIM14, SNAI3, SNCAIP, SNED1, SOD3, SORCS2, SORD, SOSTDC1, SOX10, SOX9, SPARC, SPART, SPATA17, SPATA20, SPATA4, SPATA6L, SPEF2, SPON1, SPRR1B, SPRY1, SPTLC3, SRARP, SRD5A1, SRGAP1, SRSF12, ST6GAL1, ST6GAL2, ST8SIA1, STAP1, STAR, STARD10, STEAP1, STEAP2, STIL, STMN1, STOX2, SULT2B1, SYBU, SYTL2, SYTL3, SYTL4, TAC1, TACC3, TAF4B, TANC2, TASL, TBC1D9, TCEAL1, TCEAL2, TCEAL3, TCEAL7, TCIM, TEK, TENT5B, TFEC, TFF1, TFF3, TGFB2, TGFBR3, TGM1, THBS4, THRSP, THSD4, THSD7A, TICRR, TIGD5, TLL1, TLR1, TLR10, TLR3, TLR6, TLR7, TMC5, TMCC3, TMEM119, TMEM123, TMEM130, TMEM140, TMEM182, TMEM255A, TMEM65, TMEM71, TMPRSS13, TMPRSS3, TMTC2, TNFAIP8, TNFRSF21, TNFSF10, TNIK, TNN, TOX, TOX3, TP53INP1, TP63, TPO, TPPP3, TPRG1, TPX2, TRAF3IP3, TRAT1, TRIM2, TRIM29, TRIM36, TRIM6, TRIM6-TRIM34, TRIP13, TRMT9B, TROAP, TRPV6, TSHZ2, TSLP, TSNAXIP1, TSPAN1, TSPAN15, TSPAN6, TSPAN7, TTC39A, TTC39B, TTK, TTYH1, TXLNB, TXNDC16, TXNIP, UBE2C, UBE2E3, UBE2S, UBXN10, UBXN8, UCHL1, UGCG, VCAN, VEGFA, VGLL1, VLDLR, VNN2, VSNL1, VTCN1, VWA5A, WFDC6, WIF1, WLS, WNT11, WNT3, WWP1, YBX3, ZBTB16, ZBTB18, ZDHHC23, ZFP2, ZFP37, ZMYND10, ZNF117, ZNF214, ZNF250, ZNF286A, ZNF365, ZNF366, ZNF385B, ZNF43, ZNF462, ZNF486, ZNF521, ZNF552, ZNF587, ZNF596, ZNF608, ZNF671, ZNF675, ZNF831, ZNF85, ZNF91, ZNF92, ZSWIM5, ZWINT

Column: 13058_2015_618_MOESM11_ESM.xlsx-Metabric_Sparse_KM_976-TFAP2B
Genes (964): ABAT, ABCA6, ABCA8, ABCA9, ABCB1, ABCC11, ABCC8, ABI3BP, ABLIM3, ACADL, ACADSB, ACE2, ACKR1, ACSL5, ACSM1, ADAM12, ADGRF1, ADGRG2, ADGRV1, ADH1A, ADH1B, ADH1C, ADM, ADORA2B, ADRA2A, ADRB2, AFF3, AGR3, AIF1, AK5, AKAP12, AKR1C1, AKR7A3, ALDH1A1, ALDH1A3, ANGPTL1, ANGPTL7, ANKRD30A, ANKRD35, ANLN, ANXA13, ANXA6, ANXA9, AOAH, AOX1, APBB2, APOBEC3G, APOD, APOL3, AR, ARHGAP11A, ARHGAP15, ARHGAP20, ARID5B, ARMCX2, ARMH4, ARSG, ARSK, ART3, ART5, ARV1, ASAH1, ASB2, ASB9, ASNS, ASPA, ASPM, ATAD2, ATP6V1C2, ATP8B4, AURKA, AURKB, AXL, B3GNT4, B3GNT8, BANK1, BBOX1, BCAS1, BCAS4, BCL11A, BCL11B, BCL2L10, BCL2L14, BHMT2, BIK, BIRC3, BIRC5, BLM, BMERB1, BMP6, BMP8A, BMX, BNC2, BOC, BOP1, BRI3BP, BST2, BTG2, BTG3, BTLA, BUB1, BUB1B, C14orf132, C17orf58, C1GALT1, C1QTNF7, C1QTNF9, C1RL, C1S, C1orf116, C1orf94, C3, C6, C7, C8orf34, CA13, CABCOCO1, CACNA2D2, CACNG4, CADPS2, CALCRL, CALHM5, CANT1, CAPN13, CAPSL, CARD6, CASD1, CASP1, CATSPERE, CAV2, CAVIN2, CBLN4, CBR3, CCDC125, CCDC191, CCDC8, CCDC80, CCDC88B, CCDC89, CCL11, CCL15, CCL17, CCL20, CCL23, CCN4, CCNA1, CCNB2, CCND1, CCNE1, CCNG2, CCR2, CCR5, CD109, CD1C, CD1E, CD300LF, CD48, CD69, CD74, CD79B, CD83, CD8B, CDC20, CDC25B, CDC25C, CDC42EP3, CDCA3, CDCA5, CDCA7, CDCA8, CDH1, CDH11, CDO1, CDT1, CEACAM20, CENPA, CENPE, CENPI, CENPM, CENPO, CEP55, CFAP126, CFAP206, CFAP300, CFAP52, CFAP61, CFH, CFHR3, CFI, CFTR, CGN, CH25H, CHAC2, CHD6, CHI3L2, CHODL, CHRNA6, CHST3, CHURC1, CIRBP, CISH, CKAP2L, CKMT2, CKS2, CLCN4, CLDN8, CLEC10A, CLEC2B, CLEC4A, CLEC7A, CLEC9A, CLIC2, CLIC5, CLIC6, CLIP4, CLRN3, CLSTN2, CLXN, CLYBL, CMBL, CMTM7, CMYA5, CNGA1, CNKSR3, CNTNAP3, COL14A1, COL16A1, COL1A1, COL1A2, COL4A5, COL4A6, COL6A3, COL6A6, COL9A1, COL9A3, COLEC11, CPA3, CPVL, CPXM1, CPXM2, CPZ, CRABP1, CRISPLD1, CROT, CRTAM, CRYAB, CSRP2, CST7, CTSG, CTSO, CTSV, CTTNBP2, CX3CR1, CXADR, CXCL1, CXCL12, CXCL14, CXCL2, CXCR6, CYB561, CYB5A, CYB5R2, CYBRD1, CYC1, CYP24A1, CYP26B1, CYP39A1, CYP4B1, CYP4Z1, CYP7B1, CYSLTR1, DACH1, DBX2, DCD, DCDC1, DCN, DCPH1, DDO, DDR2, DEFB1, DEGS1, DEPDC1, DEPDC1B, DEPP1, DGAT2, DIAPH3, DIRAS3, DKK2, DLC1, DMGDH, DNAAF11, DNAH5, DNAH7, DNAI3, DNAI4, DNAI7, DNAJC12, DNALI1, DNASE1, DNASE1L3, DNER, DOCK8, DOK1, DOK7, DPT, DRC2, DRC3, DSC2, DSC3, DUOXA1, DYNLRB2, DZIP3, E2F1, E2F7, E2F8, EBF1, EBF3, ECM2, ECRG4, EDN2, EDN3, EDNRA, EFCAB6, EFEMP1, EFHB, EFHC2, EGFR, EGR2, EGR3, EHF, ELAC1, ELAPOR1, ELAPOR2, ELF5, ELN, EMP1, EMX2, EN1, ENPP1, ENPP2, ENPP6, EPB41L4A, EPHB1, EPHX2, ERBB4, ESR1, EVL, EXO1, F10, F2RL2, FABP7, FAM107A, FAM110B, FAM133A, FAM20A, FAM241A, FAM81A, FAM81B, FAM89A, FANCA, FANCI, FANK1, FAP, FAS, FASLG, FBP1, FBXO15, FBXO16, FCER1A, FGF2, FGF7, FGFBP1, FGFBP2, FGL2, FKBP4, FLI1, FLRT2, FLRT3, FLT3, FMNL2, FMO2, FMO5, FOXC1, FOXM1, FREM1, FRMD6, FRY, FRZB, FSCN1, FSIP1, FSTL1, FXYD1, FYB2, FZD7, GABRP, GAL, GALNT12, GALNT6, GAS2, GAS2L2, GATA6, GDF10, GEM, GFRA1, GHRL, GIMAP1, GIMAP2, GIMAP7, GIMAP8, GINS2, GIPC2, GJB3, GLCCI1, GLI1, GLI2, GLT8D2, GLYATL2, GNG11, GOLM1, GPM6B, GPR18, GPR34, GPR65, GPRASP1, GPRIN2, GPSM2, GRAMD2A, GREB1, GRHL1, GRIK3, GRK4, GRPR, GSTP1, GZMH, GZMK, H2AC14, H2AC15, H2AJ, H2AX, HASPIN, HCLS1, HDX, HELZ, HLA-DOB, HLA-DPB1, HMCN1, HNMT, HORMAD1, HOXB2, HOXD8, HPX, HRK, HSD17B2, HSPB1, HTR2B, HTRA1, HTRA3, ID4, IFI35, IGF1, IGFBP4, IGSF10, IL12A, IL12RB2, IL17RD, IL18, IL18R1, IL1R2, IL20RA, IL22RA2, IL33, IL6ST, IMPA2, INHA, INPP4B, INSIG1, INTS6L, IQCK, IQGAP2, IQGAP3, IQUB, IRX5, ITGBL1, ITIH5, ITM2A, ITPKA, ITPR3, JAM2, JAML, JHY, KCNE1, KCNG1, KCNJ16, KCNK5, KCNN4, KHDRBS3, KIAA0040, KIF11, KIF20A, KIF23, KIF2C, KIF4A, KIFC1, KIT, KL, KLHL29, KLK10, KLK8, KLRG1, KLRG2, KMO, KNL1, KRT16, KRT18, KRT23, KRT6A, KRT6C, LAD1, LAMA2, LAMB3, LAMP3, LARGE2, LAYN, LCN2, LDHB, LEMD1, LFNG, LGALS2, LILRA4, LIMCH1, LMO4, LOXL1, LOXL4, LRFN2, LRFN4, LRG1, LRGUK, LRIG1, LRP8, LRRC17, LRRK2, LTF, LUM, LY75, LYNX1, LZTFL1, MAB21L1, MAGED2, MAGEL2, MAK, MALT1, MAMDC2, MAOB, MAP1LC3C, MAP2K6, MAP9, MAPK10, MCM10, MCM4, MDH1B, MED13, MEIS2, MEIS3, MELK, MELTF, MEOX2, MFAP3L, MFAP4, MICALL1, MID1, MISP, MKI67, MMEL1, MMP12, MMP2, MMP23B, MMP3, MMRN1, MNDA, MNS1, MPP7, MPZL2, MS4A2, MS4A6A, MSX2, MXRA8, MYRIP, N4BP3, NAP1L2, NAP1L3, NAT1, NBEA, NCAM2, NCAPH, NCOA7, NDC80, NDN, NDRG1, NDRG2, NEIL3, NFE2L3, NFIA, NFIB, NFIL3, NFIX, NHERF1, NKAPL, NLGN1, NLGN4X, NLRP3, NMB, NME3, NME5, NMI, NOSTRIN, NPM2, NR3C2, NRTN, NT5DC2, NTN4, NTNG1, NTRK2, NUCB2, NUDT18, NUF2, OCA2, ODC1, OGFRL1, OGN, OLFM4, OLFML3, OLIG1, OMD, OSR1, OTX1, OXGR1, P2RY12, P2RY13, P2RY14, PADI2, PAK5, PCDH18, PCDH7, PCDHB4, PDCD4, PDE1A, PDGFD, PDGFRA, PDK4, PDZD2, PEBP4, PEDS1, PELI1, PEX11A, PFKP, PGR, PHGDH, PHYHD1, PHYHIP, PIERCE1, PIGR, PIH1D2, PIK3C2G, PIMREG, PIP, PKP1, PLA2G4A, PLA2G4C, PLA2R1, PLAC8, PLAC9, PLCE1, PLCL1, PLD4, PLEKHA4, PLPP3, PLS3, PLXNC1, POLQ, POSTN, PPIL6, PPP1R14C, PPP1R1A, PPP2R3A, PRC1, PRDM13, PRELID3A, PRELP, PREX1, PRKX, PROM1, PROS1, PRR15, PRSS27, PRTFDC1, PSAT1, PSMD12, PTCHD1, PTGDS, PTGER3, PTGER4, PTGIS, PTPRB, PTPRT, PTPRZ1, PTX3, PUF60, PWWP3B, PYHIN1, QPCT, RAB27B, RACGAP1, RAD54L, RAI2, RALGPS2, RARB, RARRES1, RBKS, RBM11, RBMS3, RBP5, RCAN1, RCSD1, RDH10, RECQL4, REEP1, REEP6, RERG, RGL1, RGS18, RGS2, RGS4, RHBDL2, RHBG, RHOH, RIMS3, RIMS4, RNASE4, RNASE6, RNF144B, RNF175, RNF183, RNF217, ROPN1, ROPN1B, ROPN1L, ROS1, RPP25, RSPH1, RSPO1, RSPO3, RTN4R, RUNDC3B, RUNX1T1, RUNX3, S100B, SAMD3, SAMD9L, SARAF, SCARA5, SCN2B, SCN4B, SCNN1A, SCPEP1, SCRG1, SCUBE2, SDHAF3, SELE, SELL, SELP, SELPLG, SEMA3C, SEMA3E, SERPINA5, SERPINB3, SERPINB4, SERPINB5, SERPINF1, SFRP1, SFRP2, SFRP4, SH2D2A, SH3BGR, SH3BGRL, SH3RF2, SHC4, SIDT1, SLAMF1, SLC16A1, SLC16A4, SLC16A6, SLC22A5, SLC26A3, SLC26A9, SLC28A3, SLC2A10, SLC39A6, SLC40A1, SLC46A3, SLC4A11, SLC4A8, SLC5A1, SLC60A1, SLC6A14, SLC6A16, SLC7A5, SLC7A8, SLFN12, SLPI, SMC1B, SNAI3, SNCAIP, SNED1, SOD3, SORCS2, SORD, SOSTDC1, SOX10, SOX9, SPARC, SPART, SPATA17, SPATA20, SPATA4, SPEF2, SPON1, SPRR1B, SPRY1, SPTLC3, SRARP, SRD5A1, SRGAP1, ST6GAL1, ST6GAL2, ST8SIA1, STAP1, STAR, STARD10, STEAP1, STEAP2, STIL, STMN1, STOX2, SULT2B1, SYTL2, SYTL3, SYTL4, TAC1, TACC3, TAF4B, TASL, TBC1D9, TCEAL1, TCEAL2, TCEAL3, TCEAL7, TCIM, TEK, TENT5B, TFEC, TFF1, TFF3, TGFB2, TGFBR3, TGM1, THBS4, THRSP, THSD4, THSD7A, TIGD5, TLL1, TLR1, TLR10, TLR3, TLR6, TLR7, TMC5, TMCC3, TMEM119, TMEM123, TMEM130, TMEM140, TMEM182, TMEM65, TMEM71, TMPRSS13, TMPRSS3, TMTC2, TNFAIP8, TNFRSF21, TNFSF10, TNIK, TNN, TOX, TOX3, TP53INP1, TP63, TPO, TPPP3, TPX2, TRAF3IP3, TRAT1, TRIM2, TRIM29, TRIM36, TRIM6, TRIP13, TROAP, TRPV6, TSHZ2, TSLP, TSNAXIP1, TSPAN1, TSPAN15, TSPAN6, TSPAN7, TTK, TTYH1, TXLNB, TXNDC16, TXNIP, UBE2C, UBE2E3, UBE2S, UCHL1, UGCG, VCAN, VEGFA, VGLL1, VLDLR, VNN2, VSNL1, VTCN1, WFDC6, WIF1, WNT11, WNT3, WWP1, YBX3, ZBTB16, ZDHHC23, ZFP2, ZFP37, ZMYND10, ZNF117, ZNF214, ZNF250, ZNF286A, ZNF365, ZNF366, ZNF43, ZNF462, ZNF521, ZNF552, ZNF587, ZNF596, ZNF608, ZNF671, ZNF675, ZNF85, ZNF91, ZNF92, ZSWIM5, ZWINT

Column: 13058_2015_618_MOESM11_ESM.xlsx-Metabric_Sparse_KM_21-AR
Genes (20): ABCA6, BCL11A, DNALI1, EGFR, ESR1, FOXC1, GPRASP1, HORMAD1, HTR2B, IGF1, KCNK5, LEMD1, OGN, PRR15, PSAT1, PTCHD1, RUNX1T1, SIDT1, TBC1D9, TFF3

Column: 13058_2015_618_MOESM11_ESM.xlsx-Metabric_Semisupervised_225-ACO1
Genes (220): ADA, ADHFE1, AFMID, AGO2, AMOT, ANKMY1, ANLN, APBB3, APOBEC3B, AR, ARHGAP32, ARHGEF3, ARHGEF37, ARMCX1, ARNT2, ARSD, ASPM, ATOSA, AURKB, BBOF1, BCAT1, BOP1, BUB1, C1orf21, CALU, CBR3, CCDC170, CCDC24, CCNA2, CCNB1, CCNF, CDC25B, CDC50B, CDCA3, CDCA8, CDK6, CENPA, CENPE, CENPW, CFAP68, CFAP69, CFAP91, CHEK1, CHN1, CIRBP, CITED2, CKAP2L, CMC2, COL4A1, CPNE1, CROT, CSRP2, CYB5D1, DCDC1, DDX21, DIRAS3, DLGAP5, DNAAF3, DNAH2, DNAI7, DRAM1, DRC3, DYNLRB2, ECE2, ECHDC2, ECI2, ECT2, ENY2, EPHX2, ERGIC2, ERICH3, ERV3-1, ESRRG, EXO1, EXOSC4, FAM241A, FANCD2, FMO5, FOXM1, GAPDH, GARIN5A, GGH, GLI3, GOLT1A, GPR160, GREB1L, GSTM2, H1-0, H2AX, H2AZ1, H4C3, HIPK2, HJURP, HMGB2, HMMR, HSP90AA1, ICA1, IDUA, IL6ST, ILDR1, IQCK, IRF6, KCTD3, KIF11, KIF13B, KIF23, KIF2C, KIF4A, KPNA2, LAPTM4B, LIAT1, LILRA5, LONRF2, LRP8, LYPD6, MARCKS, MBD6, MCM10, ME1, MECOM, MED30, MGAT1, MOK, MRPL11, MRPL13, MRPL15, MRPL27, MTDH, MTFR1, MXD4, MYL5, MYO5C, MYOF, MZF1, NBPF10, NCAPG, NHSL3, NME3, NME5, NMNAT3, NMU, NOSTRIN, NOXA1, NSUN7, NT5DC2, OFD1, OSBPL1A, PARP3, PCM1, PDCD4, PGR, PHLDA2, PIK3R1, PIMREG, PKMYT1, PLEKHA6, PLK4, PLS3, PMP22, PNP, POLQ, PRELID3B, PRLR, PRRG2, QSOX1, RAB17, RACGAP1, RANBP1, RBIS, RHBDF1, RIDA, RPL29, RPN2, RPS21, RPS6KA5, RSPH1, SACK1D, SAPCD2, SCP2, SEC14L2, SEMA3C, SEMA4B, SLA, SLC1A5, SLC35B1, SLC52A2, SMIM14, SPATA18, SRC, SRPK2, SSBP2, SSH3, STAB1, STEAP3, STIL, STK39, STRADB, TACC3, TBC1D8, TCEA3, TDRD5, TESMIN, TIMELESS, TMC4, TMEM62, TNFRSF14, TPRG1, TRIP6, TROAP, TRPM4, TTC12, TTK, TXNRD1, UCHL1, UGT2B10, VIPR1, VSIG4, ZNF185, ZNF395, ZNF552

Column: 13058_2015_618_MOESM11_ESM.xlsx-Metabric_Semisupervised_21-ANLN
Genes (20): AURKB, BBOF1, CCNA2, CENPE, FOXM1, KIF2C, MCM10, MED30, MRPL13, MTDH, MTFR1, NCAPG, NMU, NOSTRIN, PHLDA2, SACK1D, SLC35B1, STRADB, TCEA3, TXNRD1

Column: 13058_2015_618_MOESM11_ESM.xlsx-LumA_genes-CXCL12
Genes (24): ADH1A, CD36, DCN, DPT, FABP4, FCRLB, FGFR3, H1-2, H2AJ, H2BC5, HSPB8, IFI6, JCHAIN, KLK11, LTF, OGN, PDE4B, PPP1R1B, PPP2R2C, PROM1, RAB11FIP1, SCD, SLC40A1, TFAP2B

Column: 13058_2015_618_MOESM6_ESM.xls-TCGA_Union_of_RNASeq_Agilent-Upstream_Regulator
Genes (209): ABL2, AKT2, AKT3, ANXA2, AR, ATF3, BARX2, BAZ1A, BCL2, BMI1, BRCA1, BRD2, CCN1, CCN5, CCND1, CD4, CDH1, CDH2, CDK4, CDKN1A, CDX2, CEACAM1, CEBPA, CHI3L1, CIP2A, CLDN2, CLDN7, COL18A1, CRHR1, CRHR2, CRP, CSF2, CTBP2, CTNNB1, DAB2IP, DDB2, DICER1, DNMT1, DNMT3B, DSP, E2F4, EGF, EGFR, EGR1, ELF5, ENG, ERBB2, ERN1, ESR1, ETV5, EZH2, EZR, F2, F7, FANCC, FGF16, FGF2, FGF21, FLNA, FLT3, FN1, FOS, FOXA1, FOXA2, FOXC2, FOXK2, FOXM1, FOXO1, FOXO3, GALNT3, GALNT6, GLI1, GLIPR2, GSK3A, HBEGF, HDAC1, HGS, HIC1, HIF1A, HNF4A, HOXD10, HSPA9, IDH1, IDH2, IGF1, IGF1R, IGFBP5, IL13RA2, IL1B, IL2, IL2RA, IL5, ITCH, ITGA2, ITGA6, ITGB1, ITPR2, JUN, KDM5B, KLF5, KRAS, KRT14, LCOR, LGALS3, LRP1, LYL1, MAD2L2, MAP3K7, MBD2, MECP2, MGAT3, MIA, MMP9, MRTFA, MTA1, MTOR, MUC4, MYOCD, NDFIP1, NEDD9, NEUROG1, NFIX, NHERF1, NOTCH1, NOTCH2, NOTCH4, NR3C1, NUPR1, OGA, OLR1, OTUB1, PAK1, PDLIM2, PFKFB3, PGR, PIM1, PLAUR, POSTN, PPARG, PRKCA, PRKCD, PROX1, PTEN, PTGES, PTGS2, PTTG1, RAC1, RASSF1, RBL1, RBL2, RGCC, RLIM, RNASEL, ROR1, RUNX2, S100A6, SCUBE3, SDCBP, SEL1L, SERPINF1, SIN3A, SIN3B, SIRT1, SKI, SLPI, SMAD4, SMARCA2, SMARCA4, SMURF2, SNAI1, SNAI2, SND1, SOX11, SP1, SP3, SPDEF, SPRY2, SRF, SSRP1, SUPT16H, SUZ12, SYVN1, TFEB, TGFB1, TGFBR2, TGM2, THY1, TNF, TP53, TP63, TP73, TREM1, TRIM41, TWIST2, UPF2, UXT, VEGFA, VHL, VIM, VTN, WWC1, WWOX, XBP1, YAP1, YBX1, ZEB1, ZEB2, ZFYVE9, ZYX

Column: 13058_2015_618_MOESM6_ESM.xls-TCGA_RNAseq-Upstream_Regulator
Genes (246): ACVR1B, ACVR1C, AHR, AKT2, ALK, APP, AR, ATF2, ATF3, AZGP1, BAG1, BARX2, BCL6, BMI1, BMP2, BMP4, BRCA1, BRD2, CARM1, CASR, CAV1, CBX4, CBX7, CCN5, CCND1, CDC73, CDK8, CDX2, CEACAM1, CEBPA, CHD4, CHI3L1, CIP2A, CLDN2, CLDN7, COL18A1, CREB1, CREBBP, CRHR1, CRHR2, CRP, CTNNB1, CTR9, CXCL12, DCLK1, DDX17, DEF6, DNMT1, DNMT3B, DSP, EGF, EGFR, EGR1, EHF, ELF5, EPAS1, ERBB2, EREG, ERN1, ESR1, ETV5, EZH2, EZR, F10, F2, F7, FBXW7, FGF2, FGF21, FLT3, FN1, FOS, FOXA1, FOXC2, FOXL2, FOXO1, FOXO3, GALNT3, GALNT6, GLI1, GLIPR2, GPER1, HBEGF, HDAC6, HGF, HGS, HIF1A, HLX, HMOX1, HNF4A, HNRNPA2B1, HNRNPK, HOXD10, HRAS, HTR7, IDH1, IDH2, IGF1, IGF1R, IGFBP5, IL17A, IL17F, IL1A, IL1B, IL6, INHBA, ITCH, ITGA2, ITGA5, ITGA6, ITGAV, ITGB1, ITGB6, JUN, KDM5B, KDM8, KLF5, KRAS, KRT14, LCOR, LYL1, MAD2L2, MAP3K7, MAPK1, MAPK7, MAPK8, MCAM, MECP2, MED12, MET, MGAT3, MIA, MUC4, MYB, MYC, MZF1, NEUROG1, NFIL3, NFIX, NFKB1, NHERF1, NOTCH1, NOTCH2, NOTCH4, NRG1, NRXN1, NTRK1, NUPR1, OGA, OTUB1, PAF1, PAK1, PDGFRA, PDGFRB, PDLIM2, PGR, PHF1, PHOX2A, PKM, PLSCR1, PNN, POSTN, PPARG, PRDM5, PRKCA, PRKG1, PRKRA, PROX1, PSMD10, PTGES, PTGS2, PTHLH, PURA, RAC1, RARA, RASSF1, RBCK1, RBPJ, RELA, REST, RGCC, RHOA, RLIM, ROR1, RPL15, RUNX2, S100A7, SBDS, SCUBE3, SDCBP, SERPINF1, SF1, SH3KBP1, SIRT1, SKI, SMAD1, SMAD3, SMAD4, SMARCA2, SMARCA4, SMARCD3, SMO, SNAI1, SNAI2, SND1, SP1, SP3, SPDEF, SPIB, SPTAN1, SRF, STAT5B, STK40, SUZ12, SYVN1, TAF6, TARBP2, TBXT, TCF4, TERT, TFAP2A, TFAP2C, TGFB1, TGFBR1, TGFBR2, TGM2, THY1, TMSB4X, TNF, TNFSF13B, TP63, TP73, TREM1, TWIST2, VEGFA, VHL, VTN, WT1, WWC1, WWOX, XBP1, YAP1, ZEB1, ZFYVE9, ZNF217, ZNF652

Column: 13058_2015_618_MOESM6_ESM.xls-TCGA_Agilent-Upstream_Regulator
Genes (192): ACIN1, ADTRP, AKAP13, ANXA2, AR, ASB2, ATF2, ATF3, BARX2, BCAR1, BCL11B, BCL2, BCL6, BMI1, BRCA1, BRD2, CCN5, CDC42, CDC73, CDH1, CDX2, CEACAM1, CHD4, CHI3L1, CHMP6, CIP2A, CITED1, CKAP4, COL18A1, COL4A3, CORO2A, CREB1, CRTC3, CSNK2A1, CTNNB1, CTTN, CYFIP2, DCLK1, DMPK, DNMT3B, DSP, EEF2K, EGF, EGFR, EHF, EPAS1, ERBB2, EREG, ERN1, ERP29, ESR1, ESX1, ETV5, EZH2, F10, F2, F2R, F7, FBLIM1, FBXW7, FGF2, FGF21, FOS, FOXA1, FOXL2, FOXO1, FOXO3, GAPDH, GH1, GLI1, GLIPR2, HDAC6, HGS, HNF4A, HNRNPA2B1, HOXD10, IGF2BP1, IGFBP2, IL17A, IL1A, IL1B, IL5, INHBA, IRF6, ITCH, ITGA1, ITGA6, ITGB1, JUN, KDM5B, KISS1, KLF6, KRAS, KRT14, LEO1, LPAR1, LYL1, MAD2L2, MAPT, MARCHF6, MBD1, MED12, MET, MIA, MTOR, MYOCD, NEDD9, NEUROG1, NFIX, NHERF1, NOTCH1, NOTCH2, NOTCH4, NR0B2, NR3C1, NRG1, NUPR1, OGA, OTUB1, PACSIN2, PAF1, PDGFRA, PDLIM2, PGR, PPRC1, PRDM5, PRKCA, PRKG1, PROM1, PSIP1, PTGES, PURA, RGCC, RHOB, RLIM, RUNX2, SBDS, SCD, SCUBE3, SDCBP, SERPINF1, SF1, SH3KBP1, SIX1, SKI, SLC29A1, SMAD1, SMAD3, SMAD4, SMARCA2, SMARCA4, SNAI1, SNAI2, SP1, SP3, SPDEF, SPIB, SPRY2, SRF, SRPK2, STXBP4, SYVN1, TAF6, TBL1X, TBL1XR1, TERT, TFAP2A, TFAP2C, TGFB1, TGFBR2, THY1, TJP1, TLR9, TMSB4X, TNF, TP53, TP53BP2, TP63, TREM1, UBASH3A, UPF2, VEGFA, VHL, VPS25, VPS36, WT1, WWC1, WWP1, XBP1, YAP1, ZAP70, ZEB1

Column: 13058_2015_618_MOESM13_ESM.docx-0-Unnamed_0
Genes (19): AGRN, ITGA1, ITGA3, ITGA4, ITGA6, ITGB1, ITGB4, LAMA1, LAMA2, LAMA3, LAMA4, LAMA5, LAMB1, LAMB2, LAMB3, LAMB4, LAMC1, LAMC2, LAMC3

Column: 13058_2015_618_MOESM3_ESM.xlsx-Unique_GISTIC_Peaks-Unnamed_9
Genes (10): ABCC11, ACTB, ALB, ARL2, BTN1A1, CA8, CASP3, KLLN, LGSN, USPL1

Column: 13058_2015_618_MOESM3_ESM.xlsx-Unique_GISTIC_Peaks-Unnamed_10
Genes (11): ABCC12, ACR, AMD1, AREG, CEBPD, DCTD, DGKB, DSP, EYS, GSDME, KATNAL1
